Paper: PMC10874436
Gene lists read by software from the paper's tables and supplementary files (Rummagene). Names were converted to human gene symbols, whatever the organism studied; row order is not kept.

Column: 41467_2024_45772_MOESM14_ESM.xlsx-Supplementary_Figure_1-Unnamed_1
Genes (5): BMP4 CHRD GDF3 NODAL TBXT
